Source: Rummagene, which extracts columns of genes from supplementary tables. Genes are given as human symbols even where the study used another organism, and not in the table's order.

Genes (6): CAT FBXO32 GAPDH HSPA1A SOD2 TFAM
Column: 40104_2020_Article_463.nxml--Genes
Caption: as previously described [35]. Target genes mRNA expression levels were conducted by the formula **2**  Characteristics of the primers used for real-time PCR analysisaCATGpx4HSP70SOD2TFAMMAFbxMuRF1GAPDH

Paper: PMC7268319
